Paper: PMC5675697
Source: Rummagene, which extracts columns of genes from supplementary tables. Genes are given as human symbols even where the study used another organism, and not in the table's order.

Column: oncotarget-08-88104-s003.xlsx-Supplementary_Table_9-Unnamed_1
Caption: with GFAPα or GFAPδ/α ratio within an astrocytoma grade (Figure 5A-5H, corresponding statistics in **Supplementary Table 9**)
Genes (8): AKR1C3 DUSP4 FBXO2 NOS2 NTRK2 SPC24 ST3GAL6 VAV3

Column: oncotarget-08-88104-s002.xlsx-Supplementary_Table_7-Gene_Name
Caption: low-malignant genes due to their positive correlation to GFAPα and negative correlation to GFAPδ/α (**Supplementary Table 7**)
Genes (77): AHNAK AKR1C3 ARHGEF10L BARD1 C14orf132 CAVIN2 CCDC160 CDIP1 CENPP CENPQ CPE CXADR CYS1 DCTPP1 DEPTOR DMD DUSP4 E2F8 ECT2 EDNRB EFHD1 FAIM2 FAM171B FAM221A FBXO2 FMN2 GPR39 GTPBP1 H2AX HADHB HS3ST3B1 IGF2BP3 IGFBP5 MAL MANEA MBP MID1IP1 MRAS MYO19 MYOM1 NMU NOS2 NR3C2 NTRK2 PDE4DIP PDGFD POLR3G POSTN PRIM1 PURA RBBP8 RFC4 RGCC RHPN1 RUNX1 SASH1 SETD9 SGK3 SH3TC2 SLC44A2 SMAD7 SPC24 ST3GAL6 TENM1 TM4SF18 TMEM150C TMEM158 TMEM182 TMEM47 TMEM59L TMOD2 TSPAN13 TTL TTYH1 VAV3 ZDHHC23 ZNF385D
